Gene lists read by software from the paper's tables and supplementary files (Rummagene). Names were converted to human gene symbols, whatever the organism studied; row order is not kept.

Genes (6): PIK3CA, AKT1, EGFR, IL6, BCL2, GAPDH
Column: WJCO-15-1293.nxml-Table_1-Primer_name

Paper: PMC11514502
